Paper: PMC3478878
Gene lists read by software from the paper's tables and supplementary files (Rummagene). Names were converted to human gene symbols, whatever the organism studied; row order is not kept.

Column: v1.xml-Table_2-Unnamed_0; v1.xml-Table_3-Unnamed_0
Genes (7): IGF2BP2 TCF7L2 PPARG KCNJ11 SLC30A8 HHEX CDKAL1
